Gene lists read by software from the paper's tables and supplementary files (Rummagene). Names were converted to human gene symbols, whatever the organism studied; row order is not kept.

Genes (8): BRCA1, CCN1, CDKN2B, ESR1, ESRRA, HSF1, IFI27, MAPK1
Column: v1.xml-Table_6-c_1

Genes (6): AKT2, ERBB2, GATA3, MAPK8, NRAS, TSG101
Column: v1.xml-Table_6-c_2

Genes (8): BRCA1, CCN1, CDKN2B, ESR1, ESRRA, HSF1, KRAS, MAPK1
Column: v1.xml-Table_6-Unnamed_5

Genes (7): AKT2, CCN1, ERBB2, GATA3, MAPK8, NRAS, TSG101
Column: v1.xml-Table_6-Unnamed_6; v1.xml-Table_6-Unnamed_10

Genes (8): BRCA1, CDKN2B, ESR1, ESRRA, HSF1, IFI27, KRAS, MAPK1
Column: v1.xml-Table_6-Unnamed_9

Paper: PMC2719894
